Source: Rummagene, which extracts columns of genes from supplementary tables. Genes are given as human symbols even where the study used another organism, and not in the table's order.

Genes (11): CD22, CD248, CD52, CTLA4, EGFR, ERBB2, MET, MSLN, TNFRSF8, TNFSF11, VEGFA
Column: 40591_2014_Article_32.pdf-4-Target

Paper: PMC4452068
